Paper: PMC6588910
Source: Rummagene, which extracts columns of genes from supplementary tables. Genes are given as human symbols even where the study used another organism, and not in the table's order.

Column: 41065_2019_Article_96.nxml--Gene_ID
Caption: In this study, we extracted 2**1**  Five hub genes identified by combined bioinformatic strategies in breast cancerTPX2KIF2CCDCA8BUB1BCCNA2
Genes (5): BUB1B, KIF2C, TPX2, CCNA2, CDCA8
